Paper: PMC12702775
Source: Rummagene, which extracts columns of genes from supplementary tables. Genes are given as human symbols even where the study used another organism, and not in the table's order.

Column: 41417_2025_Article_959.nxml-Table_1-Type
Genes (8): ABCB1 CD274 EGFR KRAS SOX2 TERT TGFBR2 TP53
